Paper: PMC4977661
Source: Rummagene, which extracts columns of genes from supplementary tables. Genes are given as human symbols even where the study used another organism, and not in the table's order.

Column: 12913_2016_1609_MOESM1_ESM.docx-2-C
Genes (11): BBS9, SUPT20H, C2, C12orf57, C6, C7, C5, PLAC8, C3, C9, C4A
